Paper: PMC12031768
Source: Rummagene, which extracts columns of genes from supplementary tables. Genes are given as human symbols even where the study used another organism, and not in the table's order.

Column: 11033_2025_Article_10525.nxml-Table_2-Gene_Symbol
Genes (14): ARRDC4, CCL7, CHI3L1, COLEC12, FGF7, GNA14, KRT19, KRT81, RGS7BP, SLPI, SNAI1, STXBP6, TENM2, TXNIP

Column: 11033_2025_Article_10525.nxml-Table_3-Gene_Symbol
Genes (9): CPA3, CTNS, HSPA6, IL20RB, IL36B, KLHDC7B, LAMP3, OCLN, SDF2L1
